Paper: PMC10604403
Source: Rummagene, which extracts columns of genes from supplementary tables. Genes are given as human symbols even where the study used another organism, and not in the table's order.

Column: 40001_2023_Article_1376.nxml--Genes
Caption: In the samples of the GSE10**2**  The top20 genes most relevant to OSAPOC2GOLGA8QCRYABLSAMPCDRT15SLC6A3PMFBP1ASIC2KRT80GP6GALPLY6DCATSPERGRASGRP4FAM127BDLX2LGALS14BTNL8OR2AG1CSTB
Genes (20): APOC2, ASIC2, BTNL8, CATSPERG, CDRT15, CRYAB, CSTB, DLX2, GALP, GOLGA8Q, GP6, KRT80, LGALS14, LSAMP, LY6D, OR2AG1, PMFBP1, RASGRP4, RTL8A, SLC6A3
